Paper: PMC2638878
Source: Rummagene, which extracts columns of genes from supplementary tables. Genes are given as human symbols even where the study used another organism, and not in the table's order.

Column: kwn286.nxml--Gene_Symbol
Caption: each of the 3 major race/ethnic subgroups in the US population are shown in **Table 2**  Weighted Allele Frequencies of Genetic Variants in the US Population by Race/Ethnicity, Third National Health and Nutrition Examination Survey, Phase 2 (1991–1994), DNA BankABCB1ACEADH1Brs17033rs2066702ADH1Crs698ADRB1ADRB2rs1042714ADRB3ALADB9D2irs1800469CAPN10CATCBSCCL5CCR2CXCL12CYP1A1rs2606345CYP1A2rs2069514rs4886406CYP1B1rs1056837rs162557CYP2A6CYP2C19rs4986894CYP2C9CYP2E1CYP3A4F2F5FAM82AjFCGR2AFGBIL10rs1800872rs1800896IL1BIL4rs2243250rs2243270IL4Rrs1805015ITGA2ITGB3MBL2rs1800450rs1800451rs5030737rs7096206MTHFRrs1801133rs2066470MTRRNAT2rs1208rs1799930rs1801279rs1801280NOS2Ars9282799NOS3rs2070744NQO1rs1800566rs34755915rs689452rs689453OGG1PON1rs854560PPARGSERPINE1TGFB1TLR4TNFrs1800750rs361525VDRrs731236XRCC1rs1799782rs25486rs25487rs25489
Genes (48): F2, TLR4, MTRR, SERPINE1, CYP1A1, IL10, CXCL12, ADRB3, CCR2, FCGR2A, OGG1, TGFB1, F5, ADRB2, CYP1B1, ABCB1, ADH1C, CCL5, CYP3A4, NOS2, NQO1, ALAD, PPARG, XRCC1, ADH1B, CBS, CAPN10, IL4R, IL1B, CYP2A6, IL4, ITGA2, NAT2, MTHFR, FGB, NOS3, TNF, ADRB1, CYP2C9, CYP2E1, ITGB3, ACE, CYP2C19, CAT, MBL2, VDR, CYP1A2, PON1
